Gene lists read by software from the paper's tables and supplementary files (Rummagene). Names were converted to human gene symbols, whatever the organism studied; row order is not kept.

Genes (1164): CAB39, TRHDE, UBE2W, NEDD4L, PURB, ZNF831, LOXL4, GOLGA7, SATB1, WDR47, TBC1D9, TEAD1, EPC2, PIM1, CHAF1A, NUFIP2, GPX7, AKAP11, SLC17A7, COL6A3, PIK3C2A, BICD2, PPP1R14C, SH3D19, RAPGEF2, ZBTB10, ROCK2, RAB11FIP5, SYTL4, TSHZ2, PKN2, TCF7L2, PRDM8, REV3L, DOCK11, TAOK1, CPNE2, LSM14A, SRSF12, BPTF, MED13, MED1, SAMD8, GATAD2B, SLITRK4, STRN, DAZAP2, BHLHE41, SYDE1, ARHGEF4, CXCL10, RNF217, SLC24A2, XYLT1, ZFX, SLC30A6, GNAL, AHCYL2, MET, SORL1, TRIM23, FBXL20, COL14A1, UBR5, FOXA1, GNPDA2, ZNF367, ZSCAN29, ATP2A2, GLUD1, RAB8B, ITGB3, ZCCHC24, SEPTIN7, PPARGC1A, SP4, HCFC2, SEC23A, CPED1, MBNL2, EDC3, SOX11, AKAP9, KLF9, MARCHF6, DENND4C, RUFY2, SOS1, ARHGAP21, RAB10, CPD, POU6F1, TET2, SETBP1, PREX1, SCN2A, PCDH17, ZHX1, KAT6A, JAZF1, RAB3GAP2, SAMTOR, RANBP2, IGSF1, RASSF2, EVI5, ZFYVE16, DDN, GABPB1, TAF5, MBNL1, FERMT2, TUSC2, WASF1, CAPRIN1, UTRN, BRWD1, SMARCAD1, BNC2, CREB5, FNDC3A, BNIP2, LIMS1, EBF3, ATXN1L, DYRK2, FAF2, AHR, MACIR, TWF1, NOL4, HNRNPH2, TSC22D2, FRYL, SMC1A, ZDHHC20, HNRNPK, ITGB8, PPARG, PROSER1, TET3, PIP4K2A, HTR7, CCDC71L, E2F7, LARP4, PTPN4, ZNF532, ROBO1, SEPHS1, SVIL, SON, RARB, ISM1, REEP1, TANC2, ARFGEF2, PRR14L, CAP1, WEE1, IGF2BP3, ADGRB3, KIF23, PPP2R2A, AREL1, GPC6, FAT4, HECTD2, LRP1B, CPEB1, NRP1, KPNA2, BACH1, MAML1, DNMT3B, LCOR, ATP6V1A, SEMA3D, DENND1B, C5orf24, TOX, CDYL, ZFP36L1, BCL11A, EPAS1, DIP2B, TCF4, RBMS1, NAV3, CPEB2, TLCD3A, FEM1C, CCNT2, SH2D2A, RAP2C, KLHL28, GARRE1, CREBL2, PRDM1, RPS6KA3, ATAD2B, NR4A3, TGFBR1, ATF1, KMT2A, PTBP3, VGLL3, CAMSAP2, DICER1, CHD6, CAPN6, ARID4B, CTDSPL2, DKK3, BCL11B, IKZF4, ARIH1, TRIO, CPEB3, PRPF40A, SETD5, IGF2BP2, HIF1A, ADNP, PABPC3, RBPMS, SLC71A1, HIC1, UBL3, MOSMO, FAM133B, NR1D2, CREBRF, UBR3, CDK17, BMP6, ANKRD13C, DDI2, TENM1, SPRED1, DAB2, MYOCD, RAP2B, RIOK3, RBM47, SMAD1, PHF3, NLK, SCML2, SLC22A5, MAP3K2, AP1G1, OTX1, PFN2, SKI, RUNX2, ADAM23, BNIP3L, CEP170, AMPH, LRIG3, RELCH, RAD23B, NAA15, KAT6B, ERBIN, MFSD11, NCKAP1, TNFRSF1B, COL3A1, SGCD, NDUFS1, PPP1R12A, SP3, PRICKLE2, NUP153, AGO4, ARID5B, RNF38, GNAO1, MED14, ZNF654, SMAD5, CCND1, TIMP2, LARP4B, SYNE1, PPTC7, TRIP10, TGFBR2, SH3KBP1, HELZ, ACVR2B, SRSF7, SEC24D, FOXP2, FAM43A, KRAS, CDC25A, HNRNPR, DENND4A, EP300, AGO3, WWP1, LSM14B, PAFAH1B2, EMSY, WDR20, PHF2, USP42, NLGN1, QSER1, SACS, SULF1, SOS2, REV1, APC, KLF6, BBX, WASL, SLMAP, WIF1, SUCLA2, SIRAL1, FUBP3, PLPP3, VTI1B, ABCA1, ADGRL2, DKK1, CACNB4, PDS5A, AKT3, RGMA, HNRNPM, NID1, SOCS5, PRKACB, NFIB, FBXO28, CAPZA2, WASHC4, RCOR3, STAG1, ANP32E, ACVR1B, TIMP3, AURKB, VEZF1, RAB11FIP2, MID1, ZC3H15, MEX3C, HIVEP2, RGL1, FRMD4A, ZFR, TTC39A, PECAM1, DST, KPNA3, CDV3, ZFPM2, LYSMD3, NIPBL, CLOCK, HECTD1, PHF20L1, TGFBR3, ITPR1, AP4E1, CDK13, PIKFYVE, CDH11, SH3RF3, GTF2H1, SEMA6D, SUV39H1, GBF1, ACSL4, ZBTB5, PKD2, ARMC1, LRTOMT, PPP6C, WASF3, TOR1AIP1, HBP1, SLC8A1, MAP3K12, LATS2, TMEM47, RICTOR, CDK12, ACBD3, RPS6KA5, NRBF2, KPNA4, ZEB1, DIPK2A, RFX7, SFPQ, RORA, CASK, FAT3, MYEF2, CRISPLD1, SNTB2, KIF2A, FIBIN, FNBP1L, NEK9, MOB4, PPP4R2, TMEFF1, GOLGA1, LCORL, CIT, MAF, ARK2N, FOXC1, PNRC1, COL1A1, GRM5, RAB5B, EFNB2, DCLK2, LRFN2, CSNK1G1, ITM2B, MYH10, ELAVL2, PGAP4, PAXBP1, WNT7A, RSRC2, APBB2, TNPO1, TP53INP1, CDC42, PDS5B, ADAMTS6, BTG3, ID4, ITGA5, ATP11C, TBC1D15, KATNBL1, RBM15, DYNC1LI2, HERPUD2, GLCCI1, ETF1, SKIDA1, EDNRA, SOCS6, RIN2, PHIP, CREBBP, DHX15, DCLK1, ETNK1, HMBOX1, GLIS3, BRMS1L, MAPRE1, ARL8B, ZNF704, SLC45A4, ARHGAP20, FAM91A1, EIF4G2, MFAP3L, DDX19A, BAZ2A, SATB2, ZFP91, IDE, TLE4, TJP1, CILK1, ACVR1C, PIK3IP1, MAN2A1, KRIT1, REST, RCOR1, EEA1, MARCHF7, ATXN7, EPHA3, ANKFY1, PDGFRA, IGF1, PPARGC1B, PAFAH1B1, RRAGD, UHMK1, SMARCA5, SNAI2, FOXO1, DUSP7, IGF1R, GMCL1, COL11A1, IRF2BPL, ZSWIM6, VIM, FGD5, TGFB2, CALU, USP25, SRPK2, PLCL2, VSNL1, B3GNT5, UBN2, MYCN, MAP1B, GMFB, TRIM8, CD200R1, CRY2, MINK1, DDX46, FMR1, ZFHX4, SMIM3, MED13L, FOSL1, EXOC5, MORF4L1, SLC2A14, PPM1B, ASXL2, ATP2B1, ZNF423, OSR1, CCNE1, FCHO1, TAF4, NUMB, KMT5B, RHOB, ZNF521, GAN, PTGR3, UBQLN2, RBM17, DDX3X, BIRC6, CBLN4, BAG4, FGFR1, UBE2D1, HYCC2, FIGNL2, EED, WDFY3, PJA2, SLC38A2, SGK1, ITSN2, NPAS3, SEZ6L, ARHGAP12, ZBTB34, CEP120, TRIM36, PTPRO, ERO1A, HOXA10, DOK5, TENT4B, CDCA8, CHD2, FRMD6, BAZ2B, ZNF280D, BLOC1S5, CLIP1, PPP6R3, DPP8, TXNIP, RACGAP1, TARDBP, TRAPPC8, ACTR3, PHF6, WNK3, TRIM33, CEP350, PALM2AKAP2, RBM26, NR5A2, CHD9, MYB, NABP1, MEX3B, TSHZ3, SLC9A9, LEMD3, SALL1, RSPO3, FNDC4, BEND4, FANCA, CORO2B, FGF7, BEND6, MARCHF5, PLCB1, TAGAP, NFIA, RPS6KB1, CUL2, RAB30, EEIG1, GNA13, MGA, MAGI2, TDG, IRS1, UBQLN1, SRSF2, EFCAB14, GIT2, PPP3R1, POU2F2, MTMR12, SAMD4A, SLC39A6, PEAK1, TACC1, PUM2, ITGA11, USP48, PAWR, VCPIP1, ZBTB18, PXDN, PTPRB, HIPK1, HIPK3, CEP55, LNPK, MAB21L1, PLEKHA3, KCNA1, SERTAD2, MAST4, ADAMTS3, SEC24A, MIB1, AKAP12, PHTF2, NCOA3, SCYL2, RUNX3, USP12, ZEB2, ABI1, FAM120A, ADAM9, RAB5A, FAM135A, FIGN, TENT2, TMED2, CPSF6, PRSS12, PAN3, PTPRG, ANKRD52, TRIM37, TNRC6A, EGR1, BRWD3, NID2, SLC9A6, CREB1, KMT2C, PRRX1, NUDT11, ARHGAP28, CTCF, DACH1, GPATCH8, SAR1B, E2F3, ANKRD44, ZFP36L2, CCND2, SPOCK3, CHSY3, MEF2A, NRG1, ARID2, ROR1, BTRC, GALNT15, ELOVL4, ZNF644, DR1, TMEM87A, MYO1F, CNOT6L, PCNP, HOXA1, YTHDC1, USP37, DYRK1A, FILIP1L, FNBP4, S1PR1, MTF2, ANKRA2, ELP1, CENPO, CHST3, ACTL6A, NCK2, ANGPTL2, KCNK10, ZNF148, ATL2, ASAP1, HOXA5, FCHO2, AFF1, ERGIC1, SYNC, CDC42BPB, NBEA, PLAGL1, TNFSF11, PCDH19, SLC40A1, RAP1B, BACH2, GLI2, GLUD2, CLIP4, ACVR2A, CSNK1G3, ASPN, PRTG, ASCC3, INTS2, H4C8, EPHA7, FOXF1, NAP1L3, ZKSCAN1, SETD1B, LBR, REEP5, EPHA4, CLCN3, CERT1, HECTD4, DLC1, IL10, HDAC9, YTHDF3, TMED5, BMI1, USP38, ANK2, SYBU, CSDE1, CHUK, MASTL, FAM171A1, STXBP5, ABRAXAS2, ATF2, BOD1L1, SUZ12, MEOX2, DUSP1, LRP12, ACVR1, PELI1, CLMP, ZC3H12C, DOCK4, AGO1, RAI1, NEK7, CERCAM, VEGFD, MEF2C, RBL2, ESRP1, SHOC2, FGD4, SOX6, ARFGEF1, MAPK6, LARP1, SYT1, ZBTB14, TMEM25, SLC25A24, TRPC3, WDR43, WAPL, DNAAF9, NAA25, USP6NL, CYRIA, CGGBP1, UBE2D3, ALCAM, MOSPD2, MATR3, MECOM, ARID4A, CNOT7, TBC1D19, UBA6, NEGR1, MIER1, RASSF5, NEDD4, YPEL4, SBNO1, BCL2L11, RSBN1, SPRYD3, GPR85, NR3C1, ZNF420, STAC, PTCH1, PTPN14, ASH1L, ETS1, ERG, KIF5B, AFAP1L2, VGLL4, SCHIP1, TCIM, QKI, DPP4, GJA1, USP53, SNX13, INO80D, GOLM2, DOCK7, RNF157, ZNF800, GREM1, KMT2E, RREB1, ABCD3, RTN4, RSBN1L, KLF10, FNDC3B, EBF1, WNK1, ZNF217, ANKIB1, RYR3, DCUN1D1, PTEN, HSPA9, TPST1, MAPK4, IL6ST, SYNJ1, GALNT7, WAC, KBTBD8, COL1A2, SEC14L5, CELF1, BLTP1, AHNAK, PPP1R16B, PDE3B, MOB3B, CALM1, SLC20A1, LRRC17, ATXN1, KCNK12, AFF2, STYX, SPOPL, DPY19L3, RNF19A, FOXN3, TP63, HCFC1, FASLG, LRP6, VCL, RASA1, BTAF1, MAGI1, ATAD2, CCNE2, MYT1, HGF, KCNJ2, CALD1, OGT, ERBB4, STRN3, RYBP, FAM13B, STAG2, TRIM44, ATRX, PTPN2, BAZ1A, P4HA2, ITGB1, SPTY2D1, SPIN1, PLPPR4, TLL1, CPNE8, JCAD, SLC1A3, NPAT, CNKSR2, GLS, LATS1, NPTN, DMD, TRIM3, RNF111, TOGARAM1, WDR44, COL4A1, GPM6A, PCDH7, PAX6, POLR3G, CEMIP2, CAND1, VPS4B, PDE7B, PBRM1, SNRK, C5orf15, ACBD5, BICRAL, RECK, TMEM161B, PPP4R3B, EDNRB, RBFOX2, KCNAB1, LRCH1, COL12A1, RABEP1, PDIK1L, HAPSTR1, SYNCRIP, BTBD10, PRDM10, LHFPL6, JAK1, MAP3K1, MAP4K3, ELK3, NRK, CEP112, KLF3, PLXDC2, METAP2, KLHL2, RBM12, SINHCAF, G3BP2, FBXO45, NAA30, NFAT5, TNKS2, PLEKHG7, NRP2, EPS15, CD69, CELF2, PURA, KCTD12, KDM6A, TIA1, RBBP6, AP3M1, DCP1A, PPM1A, AZIN1, CNN1, NF1, PTPRM, FBXL17, SLAIN2, PRKD1, GPR156, CTR9, RLIM, CDK8, ZBTB33, MTDH, CBFB, SRPX, CUL3, BMPR2, CADM1, DCUN1D3, CDCA7, GSK3B, STX12, ZFYVE26, INSYN2A, SRSF10, ZBTB4, RB1CC1, LAMP5, DNAJB14, HAS2, SEC24B, MORC3, OXSR1, SCN3A, CCNJ, LY75, SSH1, ZNF641, TBL1XR1, AFF4, CAMTA1, RUNX1T1, SLCO5A1, PTPRD, OTUD4, YES1, HOXA3, TCF7L1, LRCH2, ID1, ULK2, ELF2, COL15A1, FRS2, DACT1, FAP, TNKS, LRIG1, PRKAR2A, ZRANB2, UBE2H, C12orf76, ZNF292, SREK1, PKIA, FLRT2, SERINC3, CHIC1, ATG5, MRTFB, UBE2K, MIER3, ZNF236, THBS1, SVEP1, ZC3H12B, MBTD1, ZDHHC17, GALNT1, QTMAN, FYCO1, DIP2C, SPTBN1, FOXJ3, YWHAQ, INO80, MPPED2, PLAG1, G2E3, MICU3, CNR1, PRR15, SIRT1, COL5A2, CCN2, WIPF1, OSBPL11, CPEB4, ARHGAP24, CCDC88A, ZBTB41, WTAP, KLF12, USP32, ARFIP1, KDM3A, ARRDC3, SP1, RBM27, DENND1A, RGS2, ADAM10, FAM13C, RNF145, TMEM100, SEMA4B, MITF, CCDC178, ARMC8, ZC4H2, AEBP2, EOGT, EGR3, TAB3, MAP4K4, ANKRD50, TCF12, PALLD, HTR2A, E2F5, CRIM1, BTBD7, ORC2, FOXP1, CHEK1, MSL2, CDK6, TMEM33, GABPA, FBXW11, OXR1, CNOT6, CLASP2, SPEN, DPYSL2, HPGD, R3HDM1, ZFHX3, MTF1, HOXA9, MINDY2, NFYB, KLHL15, ADGRA2, HCN1, WBP1L, ESR1, MAP2K4, NOVA1, PPP2R5E, HOXC8, ASB7, API5, CDC42SE2, SLC39A9
Column: supp_gr.178194.114_Table_S12.xlsx-Wikipathways-Unnamed_3
Caption: Supplemental Material

Genes (2426): EYA3, SPEN, ZSWIM6, SATB2, ZC3HAV1L, SCX, CREM, SIX6, EGR3, DEDD2, GTF2I, ERCC3, ZNF83, SMARCD2, TEF, ZNF8, BCLAF1, ASXL1, FOXA3, PHB2, CRTC2, EIF2AK2, RAX2, CAPN15, BARD1, SNW1, ZNF678, EN2, SNIP1, MBD3L1, PURB, HOXB3, IKBKG, TBP, ZNF445, ATF4, NFXL1, RUNX2, LMO1, ANKRD49, RCOR3, NCOA1, SP9, SCAND3, MIER3, HDX, ZSCAN30, ADNP2, POU4F2, ATRX, NOTCH4, NFATC3, BHLHE40, ZNF148, MYF6, ZNF420, ASB11, BHLHE41, ZNF646, ZNF674, TGIF2, ZDHHC21, ZNHIT1, AGAP3, TOPORS, SLF1, TFAP2C, SMAD7, ZNF74, ZNF461, AIP, ZNF624, MORC1, TBR1, TGFB1I1, ZNF404, APEX1, ANKRD53, ZFP1, ZSCAN16, HMGN5, FOXJ1, ZNF773, SMARCA2, CAMTA2, YEATS2, ZNF75D, MYCBP, ZNF346, DLX5, ZNF248, TBX10, HIF3A, TAL1, BRPF1, TCEA1, ZNF99, ZNF605, HNRNPK, HMX3, PRDM7, ZNF836, TFAP2D, ZNF558, ZKSCAN8, ZNF599, H1-6, H2BC15, AFF4, RELB, HMGB1, BTF3, ZFYVE27, ILF2, RBBP4, ZNF160, ZNF641, ZNF345, POLR2K, ZNF232, CNOT6, ZBTB20, ZNF84, ZKSCAN5, NFKB1, ASCC1, CSRNP3, ZNF622, ZBTB47, ZNF714, AR, APBB1, HES5, TEAD1, CRX, ISX, ZNF185, NR1H4, TFAP2B, ZBTB21, ZNF775, CTNNB1, ZNF607, ZNF770, NFATC1, MIDEAS, CREBL2, ZDHHC2, ZIC1, TBL1X, ANKRD45, CTBP1, SAP18, ZNF141, CHD1, HIVEP3, TBX19, MBD3, CNBP, ZNF273, REST, ZFPM1, MECP2, CARF, SATB1, SALL4, NFE2L1, ZNF527, ZNF749, RHOXF1, TAF1, EGR1, NKX2-5, HOXB4, STAT5A, VSX2, PYGO2, DEAF1, ZNF765, NOTO, ZFP2, HOXA6, ZNF26, CBL, ARX, GATAD2B, NEUROG1, DACH2, FOXF1, POLR1A, DTX1, ELOC, NR1D1, TAF1C, TRIP6, TAF13, NEUROD6, CREB3L2, ZNF789, ESPL1, ZNF326, XAB2, TAF6, PHTF2, NKX3-2, MEF2C, ZNF574, GTF2H2, NKX3-1, ZNF333, ZNF227, PHF7, POLR3C, NRBF2, HR, ZNF665, PRDM2, DLX4, ZKSCAN1, ZNF331, IVNS1ABP, HDAC4, PHF2, ZNF576, ZNF804A, RBBP7, ELAVL2, ELOA, KAT2B, DMRTC2, FOXI2, FEV, CTR9, TCF15, RBM7, BUD31, POU3F4, ZNF212, TBC1D22A, ANKZF1, ZDHHC7, ARID4A, HOXD11, NR5A2, SNRPB, RNF141, IRF2BP1, HSFY2, ZNF510, HMGXB3, POU6F1, ZDHHC8, HOXD3, ETV6, ZNF57, KLF15, HEY1, YBX3, ZFP69, JUN, PURA, TAL2, SP100, NR2E3, GLI1, ZDHHC4, DDX54, NFYC, SNAPC2, ANKRD10, HSF4, ETS1, ZNF202, ZNF280A, ZNF33A, TFEB, MNX1, BOLA2, BMAL1, ZNF234, ZNF672, FOSB, NPM2, ZNF408, PCBD2, DBX1, DNMT1, DMRTA1, ZNF302, ZFR, HLF, FOXP3, ZXDC, ZNF438, HDAC9, TAF2, ANKRD1, APP, POU5F1, EGR2, ZNF653, CHAF1A, ZZZ3, DNLZ, MESP1, ZDBF2, MEF2B, ANKRD6, POLR2J2, MESP2, PHOX2B, CREB5, ZNF395, ZNF384, ZSCAN9, ZNF793, NR4A1, FIGLA, MKX, ANKRD55, ARID1B, DPF2, PRDM6, MYCL, NKX6-2, ZNF827, GTF2F1, ZNF777, ZNF846, SFMBT1, FOXD4L5, ELL3, ZDHHC17, ANKRD2, FOSL1, HOXB1, CTNNBIP1, ANKS1A, GTF2H3, HOXC8, ZFAND5, HIVEP2, CREBZF, INSM2, ZBTB39, ZNF831, MCM3, ZNF697, DZIP3, PIR, IFT57, SALL3, ZNF627, MED6, CAMTA1, IRF7, TMF1, NFE2L3, IRF5, ZMYM3, ZDHHC13, ZNF394, TCF4, SLA2, ZMAT5, HOXD9, ZDHHC6, PMS1, MSX1, HOXA7, BSX, TRIM15, MED20, ZNF658, ZMYND12, CREB3L1, BIN1, LBX2, ZGPAT, TFDP3, CREB3L4, H1-10, SUV39H2, ZNF165, TFCP2, GLIS1, FOXK1, ZNF264, STAT4, LHX1, E2F8, SREBF1, POLR1B, SNAI1, ZNF366, HOXC9, ELOA2, IRX1, ZNF37A, MTF1, NME1-NME2, ZSCAN20, PHF14, NEUROD1, HES2, RFX5, KDM4A, GTF2H4, FMR1, PRDM9, ZNF440, RNF2, MRTFB, ZNF497, ZCCHC9, MED27, ZNF480, CRAMP1, ZNF547, TBX2, PCBD1, GCM1, ZNF703, HELT, ZNF557, RUNX1T1, ZNF219, SUPT5H, DPF1, SPI1, ZNF727, TBPL2, LMO3, PHF20, E2F1, ZNFX1, PARP1, ASB9, PSIP1, HDAC3, L3MBTL2, ZNF676, COIL, IRF9, YAF2, ID3, BACH2, SOX6, GTF2IRD2, ESRRB, RFX2, BMP2, ZBTB9, MYBL2, ZNF652, ZKSCAN3, HSFX2, HLX, ABTB3, FOXA1, CAVIN1, CARHSP1, MYOG, HMG20B, ZBED3, ZNF696, PREB, FBXL19, SOX14, MLLT6, TRIM21, ZNF675, ZDHHC22, ZNF174, ZBTB11, NOTCH3, POU4F3, MYC, ZFYVE21, ZNF20, ZNHIT2, DHX38, EYA2, ZDHHC23, GATA4, ZNF81, SOX17, ZNF513, SOX1, ZNF837, BCOR, RLIM, ZNF786, TULP4, MBD1, RNF19A, UBN1, UNCX, ZNF236, ZNF200, MED8, SUPT3H, NFE2, KLF14, POLR2D, ZBTB2, ZMAT3, BAZ2A, RFXANK, ZNF554, GSX1, IRX2, E2F2, ZNF347, KDM5B, MORC2, ARID3B, ZNF692, HOXC13, ZNF853, RBM15B, ZKSCAN4, BRD7, ZMYM6, ZFPM2, SIRT5, CALCOCO1, ZNF350, POLR2F, TUT7, MSL3, ZNF526, HES1, PHF13, MYF5, ZNF823, ARID4B, ZSCAN4, ZNF280D, KCNIP3, POU5F1B, SRRM1, ZNF281, SP5, HSF1, RPL7, ZNF460, JRK, SCML2, ANKRA2, NR4A2, KMT2A, ATOH7, NOTCH2, RNF6, IRF2, ZMAT4, MYT1L, ZFAND1, RC3H2, ZNF154, MAZ, SNRNP27, SCMH1, ZNF334, NCOA4, CHD2, SERTAD2, PTF1A, ANKRD42, USF1, ZNF839, ZNF28, HDAC2, CEBPZ, ZNF429, ZNF263, ANKEF1, SLC30A9, ANKRD30A, HMGA1, BAZ2B, CTDSPL, ZNF467, SUPT4H1, NELFA, NOCT, TCF19, ZC3H18, TSC22D1, ZNF718, MCM8, ASB1, CUX2, SLC26A3, ZNF507, DIP2C, TBX4, ARHGAP35, ZNF253, POLR2G, ZGLP1, ZNF205, SCYL1, ASB4, FOXB2, SAFB, ZNF598, HEY2, SRSF6, ING3, ZCCHC10, ZFYVE19, ZNF423, ZNF444, TFAP2A, ZNF860, ATF3, PCGF6, DEDD, RLF, SRSF3, SMARCA1, RUVBL1, FOXA2, KANK2, ZFPL1, ZNF329, KLF11, MLLT3, TCF21, LHX2, ZNF750, ZNF44, ID2, ZNF600, JADE2, BCL6, NR5A1, OLIG3, SUFU, SRSF10, ZNF79, KLF6, GABPB1, ZCWPW1, DBP, ZBTB7A, TSHZ3, CHURC1, CTNNBL1, ZNF677, HDAC5, ZNF22, ZNF92, ARNT, SOX2, ZNF541, CSDC2, ZNF711, NIFK, POLR2C, ZNF225, NAA15, TOP2B, NOBOX, DCP1A, FCMR, TCF25, ZFP36, ARNT2, ZNF581, MCM6, FOXL1, LZTR1, ZSWIM7, POLR3F, GFI1, TSC22D4, ZNF582, PHF3, ZNF69, RAD54B, ZNF197, ZBBX, DNMT3L, ALX4, ZNF287, MAFF, CENPK, STAT3, ZNF98, FOXN1, GLI2, RHOXF2B, ZNF324, XRCC3, NKX6-3, TRIB3, ZC3H4, PRDM10, PWP1, DAXX, ZNF419, FOXO1, HESX1, ZNF493, SIX5, MYNN, ATM, CDX1, ZNF496, SRSF2, PPAN, ZNF585A, KDM1A, POLR3H, PDLIM1, BDP1, NELFCD, SOX8, NFKBIL1, MED16, ZNF708, ZNF433, ZNF761, AIRE, REXO4, NPAS2, BPTF, ZSCAN25, KDM5A, ZNF311, ZNF10, PRRX2, ZNF442, ZFHX4, ZHX2, IRX4, FOXD4L1, ZFR2, PTTG1, SOX11, NEIL2, DMRT1, ZFYVE1, PML, ZSCAN22, TCF7, ZNF483, TSG101, CBX3, ZMYND15, ZBTB32, POU4F1, NR1D2, ZNF571, TRIM22, BARHL2, PRDM1, ZNF223, ZDHHC16, ADNP, ZNF808, ZNF292, SMAD3, TBXT, NOTCH1, ZBTB45, NMI, ESRRG, STRN3, GFI1B, HOXB5, SMARCA5, ASB8, GATA1, ZEB1, POLR2B, POU2AF1, RAX, ANKRD33, ZNF254, CNOT6L, NR1I3, BARX1, CBX7, ZFP3, TRAFD1, GTF3C5, ZNF501, GRHL1, PBX2, ZDHHC3, GLI3, CREB1, ZCCHC14, IRX3, ZFP69B, AEBP1, MNDA, ZNF208, TAF6L, ZSCAN10, DMRTA2, ST18, ZNF626, ZNF664, SHOX2, ZNF19, MSC, VDR, NPAS1, IRF1, SUGP2, MED30, TRIM5, FOXJ2, ASB3, ZNF639, ZNF683, FOXN2, TRIM16, TEAD2, PHF19, ZNF251, ZNF235, ZNF768, ZNF845, ZNF181, ZNF544, ZNF546, LCORL, SP140L, ZNF575, ZNF774, ATF7IP, GON4L, VGLL2, TLE6, PRDM4, GMEB1, EWSR1, MZF1, GATA3, CNTRL, CHD4, ZNF555, TRIM31, ZNF662, SP1, PHF6, ZNF80, BCL11A, KRABD3, TFDP1, RTL3, ZNF710, MTA2, ZNF362, ZHX3, ZNF451, HMGA2, SS18L1, KCNH8, CC2D1A, ZNF829, BATF3, TP73, SMAD4, SMAD9, DAB2, ZNF414, PROX2, SKI, TCEANC2, ASB6, ZNF681, ZNHIT3, GSX2, RUVBL2, ZNF740, C1D, YY2, RGS14, RBL1, NONO, STON1-GTF2A1L, ZNF473, ZNF169, ZNF805, PITX1, FOXD3, ZBTB7B, KMT2C, ZNF469, HCFC1, CEBPG, PSMC3IP, LBX1, NKX2-1, ZNF668, HABP4, HCLS1, EHF, TFCP2L1, ZNF343, ZNF562, HIPK2, NEUROD4, SOHLH1, PHOX2A, ZNF471, OLIG2, ZNF524, SNRPD1, NR6A1, TFE3, ZNF552, ISL2, YY1, TCERG1, SUB1, HMGN4, UHRF1, NKX2-8, HIVEP1, TRIM33, ZNF354C, GATA5, SNAI2, TAF7, SSX4, ZNF813, STAT5B, SMURF2, UBTF, CHD5, ZNF862, HOXA3, HOXA11, ZSCAN5B, POLR2A, ZNF654, BBX, TAF9, LCOR, ZDHHC14, ARID5B, SHPRH, KLF3, ISL1, ZNF280B, RBMX, PRDM13, ZNF276, ZMYND8, ASCC2, ZBTB22, HES4, RFX1, EIF5B, SIRT1, TBX18, CDC5L, FLYWCH1, ZNF250, FOXO3, ZNF614, ZBTB8A, ASCL2, ZNF800, ZNF274, NEUROG3, MED13, SERTAD3, TRIP11, LHX3, FOSL2, PRDM5, EOMES, BRF1, ZNF100, VAX1, SRCAP, H1-2, EZH2, HOXC6, MTA1, FOXE1, ANKRD22, EBF4, ZNF112, PKNOX2, ZNF416, ZIC5, PGR, TRIM28, ASCL4, TCEANC, PER1, ZNF532, ZNF593, ZNF580, ZNF578, CDX2, RORC, GLIS3, KDM5C, ESX1, BHLHA15, YEATS4, ALX3, PPARD, ZNF491, GTF3C3, PYGO1, MTF2, HOXA2, ZNF619, MEIS3, RBPJL, TCF12, ZNF841, SSBP2, ZNF747, HMGB2, CEBPD, ZNF418, HOXB2, ZDHHC19, HLTF, ZNF90, TRIM27, ZMYM4, ZNF799, RAD51, GATA2, ZNF764, DDIT3, IKZF1, SAP30, BTG2, CIRSR, ZNF385B, ELF4, ZNF358, ZNF217, ARID3A, XBP1, ZNF560, NOAZFP, CITED2, SNAPC5, NPAS3, ZNF609, H2BC21, SMARCAD1, MTA3, TFPT, ZNF611, HSBP1, TBC1D2B, ZNF277, ZDHHC5, TBPL1, PRDM8, ZBTB3, GSC, ZBTB7C, DRGX, JMJD1C, GPBP1L1, TCFL5, APC, ZNF732, NFIA, WT1, TULP3, PIAS1, PARN, ANKS3, SCRT2, ASCC3, ELL, TONSL, ZNF101, EYA4, PLAGL2, ZIM3, CRABP2, PATZ1, HOXA9, NFIX, ZNF124, ATF6B, ZNF655, SOX9, MED4, SMARCB1, HOXB7, ZFP62, POLR3E, HOXA5, NFIL3, CHD7, ZNF621, GATAD2A, ZC3H12C, ZCCHC12, SIRT2, SP110, THRAP3, MED17, RNF4, PAPOLB, NR1H2, DUXA, GTF3C4, ZIM2, H1-3, ZBTB4, CLASRP, NUPR1, RCOR2, VGLL1, DLX3, SP4, ZNF563, ZBTB38, ZNF687, BARHL1, SHOX, TWIST1, TAF9B, MIER1, MAFG, FOXK2, NFKBIB, HIRA, TBX15, TRERF1, ZNF572, HMGN2, L3MBTL1, LITAF, STAT2, ZFYVE28, ZNF117, SMARCE1, ZSCAN23, ZNF426, YBX2, PAX4, CSRP2, ZSWIM4, FOXC1, SMAD5, VENTX, POU3F3, NKX2-4, POLR1H, ZNF772, BRPF3, FANK1, VAV1, MDM4, TRIM32, FOXF2, ZNF12, ELK4, CEBPB, PHF10, ZBTB35, MYRF, ZMIZ1, RBPJ, ING1, ZNF304, ZNF319, RBSN, ZNF530, ZNF133, SUPT16H, ZBTB33, TCEA2, NCOA5, EBF2, ZNF18, SOX10, PRDM12, ZNF320, ELF5, USF2, HOXA10, ZNF695, ASB15, SKOR1, RORA, BMI1, BAZ1B, HOXB13, FOXM1, ZNF446, SMARCD1, LEF1, ZNF385D, ZMYM2, GTF2E1, HINFP, ZSCAN1, EMX1, HOXD13, GTF2A2, SPO11, PPARGC1B, HNF4G, ZNF679, AKNA, ZUP1, PTMA, NR0B1, MED12, GPBP1, RFX6, ZNF699, MRPL28, DACH1, ZNF830, E2F4, HMGN3, ZNF32, HOXB6, ZNF706, ZNF354B, ZNF529, ZBTB37, NCOR2, SRSF8, HTT, ZNF436, HOXC5, ZNF705A, BCL11B, ZNF286A, TAF12, EZH1, JUND, E2F6, ZNF596, ZFX, CTCFL, JUNB, TRIM29, ZNF778, HOXC11, ZZEF1, RAI1, MYOD1, ZIC2, FEZF2, PDLIM4, ZSWIM2, NPM1, ZBTB46, ATF2, FXR1, TARBP1, CSDE1, RCOR1, PAPOLA, SOX15, ZRANB2, KHDRBS2, SUZ12, GBX1, HDAC10, RXRB, SMAD1, VEZF1, POU3F1, NSD2, HOXC4, YTHDC1, CNOT8, ZCCHC2, TLE2, NRIP1, EVX2, SMARCC1, SPIB, FOXL2, FOXD4L6, MIS18BP1, ECSIT, LMO4, ZNF214, ZNF391, ZNF503, PBX1, ZNF630, STAT1, SMYD1, PHF12, NR4A3, TGIF1, ZSWIM3, MITF, ZMYND11, ZFHX3, RREB1, ZNF382, FOXD1, RNF14, APBB2, BCL3, ZBTB8B, TCF20, MED14, TCF23, NR1H3, EP400, RBAK, ZNF804B, MBD2, ZNF283, SOX12, LMX1A, RFC1, PRP4K, ZNF623, ZNF155, PEG3, ZNF716, POLR2H, JADE1, SOX18, HBP1, IKBKB, SIRT7, POGK, ATF1, LMO2, ING2, SCAND1, ZIC4, HOXC12, DMTF1, NEUROG2, RERE, RING1, STAT6, PIAS4, NCOA6, ZNF195, NKX1-2, TOX, SRSF9, VSX1, THRB, CIC, BZW1, HAND1, NME2, ZNF76, CENPB, PRDM16, CBFA2T3, L3MBTL3, ZNF587, SFPQ, ZNF226, ZBTB14, MORC3, ZNF782, POU3F2, ZNF410, HEXIM1, MAEL, KLF9, PHTF1, TGIF2LX, ZNF620, ZNF14, ZNF34, EEF1A1, RC3H1, ZSCAN5A, SNAPC1, TAF1L, NFE2L2, GZF1, ZSCAN12, ZDHHC18, ZNF616, MEF2A, ABL1, TGIF2LY, ZNF417, PAX3, XRCC5, SOX30, ZFAT, PAX2, ZNF536, HMGXB4, NELFE, ZNF71, MAML1, ZDHHC20, SOHLH2, SMAD2, ZNF506, HMBOX1, RBM15, ELF3, PDCD11, FUS, GSC2, TAF5, UBP1, PAPOLG, HSF2, CXXC1, CITED1, ZNF439, WWP1, ZNF24, FBXO7, DPF3, NAT14, ZNF549, TERB1, UIMC1, ZNF268, CASZ1, PAX5, MED15, MSX2, MED1, TP53, ZBTB10, ZNF585B, CDX4, TCF3, ZDHHC9, MEOX2, HAND2, EMX2, ZBTB49, CGGBP1, ZC3H15, JMY, ZNF500, LHX9, FOXJ3, ZNF222, MXD1, BRD1, ZNF2, SIN3A, ZNF213, TOX4, ZC3H6, ABT1, IRX6, EPC1, SEC14L2, TFAP4, TCF7L2, HOXD12, ZNF224, SOX7, JADE3, CRTC1, CITED4, PROX1, ZNF625, RBMXL2, MMS19, PHF8, MATR3, ZNF296, ESRRA, ZNF776, MGA, MAP3K7CL, POLR2L, ZNF709, FERD3L, HOXA1, ZNF559, HNF4A, ECD, SRSF5, HOXD1, LIMD1, ZNF415, LMX1B, ATF6, VAX2, RCAN1, HES3, UPF1, ZNF649, FIZ1, MCM9, ZCWPW2, NPAT, ZC3H10, HIF1AN, GBX2, ZNF518B, ZNF143, KDM2B, ERCC6, TAF1B, KLF4, POU2F2, TP53BP1, FOXE3, HHEX, ONECUT1, TEAD4, IFI16, MPHOSPH8, FOXR2, HAX1, HOXD10, ERCC8, ZNF184, ZNF821, ZNF324B, RFXAP, ZIK1, LYL1, ZNF843, SSX2, HDAC11, ZNF107, ZNF140, SAP30BP, ZNF669, ZNF704, ZSCAN32, TSHZ1, ESR1, ZNF486, ZBTB48, ZXDA, IKZF3, HMX2, EVX1, BCL6B, BAZ1A, SRF, SUPT6H, ZNHIT6, POLR1E, RB1, SUGP1, CREG1, SP8, EHMT2, VPS72, SPZ1, ZKSCAN7, ZMYM1, TSLIG1, IRF4, HSF5, CUX1, ZBTB17, CTDP1, BTAF1, ZC3H14, TRIM25, RSF1, ZNF138, MLX, SRSF1, DENND4A, LZTS1, ZNF583, HMG20A, TWIST2, MNT, ZBTB1, SNAPC4, FOXP4, ZNF691, ZNF540, ZNF230, ZNF484, LIN28A, ATF5, MSGN1, ZCCHC7, HSF2BP, TLX1, ZNF629, ZNF33B, NSD1, PAWR, NFAT5, HOXC10, HES6, TLE3, MIXL1, KLF12, ZNF35, PNN, SMARCD3, FOXD4L3, SP7, ZNF7, ZNF568, NKX2-6, ZNF335, ZNF317, NR2F6, BOLA1, ZNF514, ARID1A, NFRKB, BRIP1, RBBP8NL, NKX6-1, NFKBIA, HOXB9, RARB, KCMF1, ZC3H7A, TLE5, ZNF93, ZNF670, BTG1, SLC2A4RG, FOXD4, GLIS2, TOX2, PITX3, TLE1, VCY, AHR, ZFP36L1, ZDHHC15, GTF2A1, ZNF680, GTF2B, ERF, H1-5, NR2E1, FOXC2, MEIS1, CBX2, ING5, LHX4, ZFAND6, CNOT3, MAF1, ZNF267, MXD3, ZBTB41, CBX6, PBX3, BRCA1, DPRX, HMX1, FOXN3, KDM2A, AATF, TOB1, ZDHHC24, MSRB2, KRABD5, MAFK, FOXB1, ZNF106, RAI14, XPC, GRHL3, FOXI1, ZNF157, ARGFX, ZNF492, ZNF474, ZNF354A, EGR4, SNAPC3, PAX6, ZNF367, ZNF713, ZFP41, MIER2, IGHMBP2, TAX1BP3, TAF4B, TAF1A, TAF1D, PBXIP1, EED, POLR3A, NANOG, MRTFA, SPOCD1, ZBED1, NFYB, CEBPA, MYPOP, ZNF613, MED7, ZFP30, BRDT, ZRANB3, HOXB8, SETBP1, PPARGC1A, HNRNPUL1, ZNF431, BNC2, NFKB2, HNRNPAB, OTP, NAB2, H2BC3, DMBX1, RFX7, POU2F1, TAF11, ZNF771, TFEC, ZNF211, SIX2, SALL1, FOXS1, KLF1, PHF1, ZNF835, ZKSCAN2, NCOA2, HMGN1, MAFB, SCML1, ZNF91, PAX8, ZNF638, ZNF548, KDM4C, ASCL1, ZNF512B, CHD8, KLF7, ZFP42, SFSWAP, PHF23, NEUROD2, BACH1, TSC22D3, NDN, IKZF2, SP140, RFX3, GTF2IRD2B, INTS12, ZNF318, FOXI3, SREBF2, CEBPE, OSR2, NAP1L3, ZIC3, CBX4, BLZF1, SIN3B, ZNF221, KLF8, CSRNP2, ZNF449, POLR1C, CTCF, TBX6, ZFP57, MLXIPL, ZNF260, ZNF705D, LHX5, FOXO4, SAFB2, CIZ1, ZFP82, RUNX1, PAX7, SCAF1, THRA, MCM7, FEZF1, HIF1A, ZNF684, H2BC11, FLI1, GLI4, HTATIP2, ASB10, TCEA3, TLX3, KHDRBS1, TNFAIP3, HELZ, ZNF787, JARID2, ZNF121, FXR2, PLRG1, BATF, TARDBP, NKRF, ID1, PAXBP1, JDP2, MED31, ZSCAN29, ZNF300, SIM1, ASCL3, HEYL, POLR3K, DUX4, MYB, POLR3D, SSBP3, ZNF215, ZNF233, CELF3, BHLHE22, TUB, HIC2, ZC4H2, CBX8, MYCN, ZNF707, ZNF519, SMAD6, SOX5, TUT4, ZNF721, IRF3, VHL, TEAD3, UTF1, IKZF4, HOMEZ, ZNF383, ZNF341, TBX5, ZNF365, ZNF275, PRDM14, PPARG, ZNF737, NR1I2, NHLH2, SCRT1, ZNF688, PDX1, NELFB, ELF2, KLF5, LDB1, LDB2, ZNF766, ZNF257, FOXO3B, ZNF207, ELK1, FOXN4, FAM170A, TADA3, TCEAL1, POU1F1, IRF8, ZNF717, KRABD4, ZNF689, LHX8, H2BC5, NFIC, SERTAD1, PER2, CNOT2, BNC1, SIX3, SMARCA4, PRDM15, GMEB2, NFKBIZ, ELL2, ZFP90, FOXG1, WBP11, KDM5D, PRICKLE3, ZSCAN18, EDF1, ZNF266, GATA6, DNMT3A, SMARCC2, DDB1, CLOCK, PBRM1, INSM1, POLR2E, NHLH1, TLX2, ZNF517, ZNF441, RFX8, THAP11, POU6F2, HOXD4, TBX22, ZMYND19, DDX5, ZNF567, HTATSF1, ZMYM5, ZNF577, ZNF516, MXD4, ZNF763, BATF2, FOS, ZFAND2B, ENO1, PKNOX1, ZPR1, DMAP1, ZNF114, E2F5, ZNF556, TFAM, ZNF229, TBX20, MEF2D, TIAL1, ZNF528, IRX5, MED21, ZNF566, WIZ, ETV3, CTBP2, PLAGL1, ZNF579, EN1, HNRNPR, TIMELESS, ZFYVE26, NAB1, ZNF85, ZNF561, BMAL2, RORB, ZBTB16, GTF2F2, GATAD1, SOX13, ZNF43, SND1, ZFP28, ZNF595, RFX4, ZNF398, ZNF746, ZFP14, ZNF618, ZBTB40, MAF, NAP1L2, ZNF142, DDX20, ZNF443, GTF2E2, NR0B2, XRCC6, TARBP2, MCM5, PRRX1, ZFYVE9, KNTC1, KLF13, GTF2A1L, AHCTF1, SF1, TTF2, RBL2, SSX1, ZC3H12D, ZNF428, RXRA, NPAS4, DLX6, ZNF667, ZNF3, ZSCAN26, RELA, PA2G4, RARG, ZNF511, ZCCHC13, OTX1, ZSWIM5, MORC4, FOXQ1, ZFY, ZNF385A, NKD2, ZNF146, TRIP4, TP63, ZCRB1, PQBP1, TAF5L, TOX3, ZNF518A, TSC22D2, ZNF791, OVOL1, FUBP3, NR2C1, ELK3, ZNF700, ZNF606, NR2F2, NCOA3, MAML3, TSHZ2, HDAC8, ASH2L, LZTFL1, ZNF70, ZNF396, CREB3L3, ZNF407, DAZAP2, ZMAT2, JAZF1, ORC2, HOXD8, CBFB, ZNF430, RRN3, NRF1, NR2C2, NR2F1, ZDHHC12, ID4, PHF21B, THAP1, ETV1, RNPS1, ZC3H7B, DNAJC2, MLLT10, ZFAND3, HNF1B, E2F3, SRY, GTF2IRD1, TBX3, KMT2E, ZNF485, CNOT7, ZC3H8, PROP1, GTF3C1, HOXA13, TCF7L1, RCHY1, RARA, NKX2-2, ZBTB34, DOT1L, SOX21, HIC1, DR1, NRL, ZNF136, BHLHE23, ZNF397, ZCCHC8, ZBED2, NCOR1, MED26, ALX1, PAX9, ZNF432, EBF1, BRD8, HMGB4, PHF21A, ZCCHC4, POU5F2, SIX4, HDAC7, AFF1, SUPT7L, GTF2H1, TBX1, ZNF615, CSRP3, FOXR1, ZNF175, ZNF23, ZNF75A, UBE2K, ZNF565, H1-4, SIX1, ZBTB24, LRRFIP1, RUNX3, TRIP13, ZNF735, FHL2, FHL5, ZNF816, ANKRD7, ZNF502, ZNF182, MYBL1, MCM4, ZNF682, SSX3, ZFYVE16, ATOH8, POLR3B, GCM2, ZNF135, ZEB2, OTX2, HDAC1, FOXH1, EPAS1, DMRTB1, ETV5, ZFP36L2, ZNF785, CRY1, HDGF, OSR1, DMRT3, TFDP2, POLR1D, ZFP64, RYBP, ETS2, L3MBTL4, ELF1, NFYA, MEN1, TADA2A, ZNF551, TAF10, ZDHHC1, PRKDC, SOX4, SPIC, ZC3H12B, MAPK8IP1, ZNF282, ZNF628, CIITA, HOPX, SPDEF, PBX4, ZBED4, THOC1, HES7, PIAS2, SSX5, ZNF25, SCML4, SP2, ZNF564, MED23, WDHD1, GABPA, SEBOX, NFATC4, BARX2, EAF1, ZCCHC24, EHMT1, GTF3C2, ZNF570, TRPS1, ZRANB1, ZNF256, RTL4, ZBTB12, NKX2-3, ELOB, LHX6, IRF6, ZBTB44, ZC3H3, SNAI3, ZNF454, ING4, DLX2, SSBP4, TCOF1, ZNF594, SIRT4, PGBD1, ZNF177, TFAP2E, NFX1, YBX1, SP6, ZSCAN2, RBFOX2, MLLT1, ZSWIM1, TOE1, ZNF490, ABTB1, ZNF132, GRHL2, ASH1L, SCAF8, MLXIP, RBM39, ETV3L, ZNF584, ZFAND2A, NRK, ZNF610, SALL2, ZNF239, PFDN1, DRAP1, ZNF784, ZNF512, ZNF648, NFIB, ZNF470, KLF2, PER3, ZNF488, ZBTB18, ZNF48, PAX1, BRWD1, ZNF790, NSMCE3, ESR2, AEBP2, FOXD2, ATF7, SSB, ZNF608, POLR2I, ATAD2, KLF17, ZNF592, ZSCAN31, H1-0, ZCCHC17, PITX2, ZNF45, GTF3A, DDB2, PHF5A, OVOL2, COPS5, EBF3, ZNF280C, ZMIZ2, ZNF671, ERG, TPRX1, LEUTX, ZNF844, REL, ZC3H12A, ZNF780A, ZNF573, PPARA, ZHX1, ZDHHC11, ZBTB5, GABPB2, MYBBP1A, SOX3, NR3C1, HMGB3, ZNF468, ZNF780B, ZXDB, RBCK1, ZNF521, ZNF425, DBX2, PNRC2, IKZF5, COPS2, NSD3, ZNF337, DIDO1, ZBTB26, ZNF701, ZC3HAV1, CBLL2, HOXA4, ZFP91, ZMAT1, TBL1XR1, TAF4, CREB3, POLR2J, ZNF543, THAP7, MCM2, PIAS3, MYOCD, MAX, POU2F3, ZRSR2, ILF3, DMRT2, MEIS2, GAS7, SP3, MYEF2, ETV7, ZNF644, HSFX1, ZBTB25, KAT5, CBFA2T2, PCGF2, SKIL, ZNF16, ZCCHC3, ZNF569, NAP1L4, ERCC2, E4F1, OLIG1, ZC3HC1, DLX1, ONECUT3, PLAG1, ZNF597, KHSRP, TAF15, ZNF586, RXRG, MEOX1, AFF3, ATOH1, TRRAP, FUBP1, MECOM, HNF1A, ZNF77, ETV2, ZNF134, KLF16, ZNF30, ZNF180, ZNF534, ZBTB6, RBM14, CNOT4, ZC3H11A, SSRP1, ZNF41, WWTR1, ZMYND10, DNMT3B, ZNF589, ZNF792, TRIM24, ETV4, ZNF462, NFATC2, ZNF875, MAFA, SIM2, SARNP, E2F7, BRCA2, ZBTB43, ZFP92, ZC3H13, FOXP2, EP300, ZNF550, CREBBP, TBX21, ZNF479, KLF10, ASB12, NR3C2, ZNF285, KDM4B, ZSCAN21, FOXP1, ZNF660, HNRNPD, H2BC9, MXI1, DEK, ZNF17, ONECUT2, TIGD4, MYT1, ZFC3H1, ZNF189, ZFP37, ZNF284, SIRT3
Column: supp_gr.178194.114_Table_S10.xlsx-List_of_effectors-Transcriptio_Factor; supp_gr.178194.114_Table_S10.xlsx-ARACNe_interactome-Transcription_Factor
Caption: Supplemental Material

Paper: PMC4315299 (part 5 of 9)
